Paper: PMC5876987
Gene lists read by software from the paper's tables and supplementary files (Rummagene). Names were converted to human gene symbols, whatever the organism studied; row order is not kept.

Column: ijerph-15-00442.nxml--Factors; ijerph-15-00442.nxml--Groups_Description
Caption: officers, staffs from the enterprises, researchers, citizens. The result of ANOVA is presented in **Table 6**  Results of ANOVAF1Within GroupsTotalF2F3F4F5F6F7F8F9F10F11F12F13F14F15
Genes (10): ATP5PF, F10, F11, F12, F2, F3, F5, F7, F8, F9
